Paper: PMC10813237
Source: Rummagene, which extracts columns of genes from supplementary tables. Genes are given as human symbols even where the study used another organism, and not in the table's order.

Column: rgac100.nxml-Table_1-Gene
Genes (5): ACTA2, CCN2, COL1A2, MRTFB, GAPDH
